Paper: PMC4559304
Source: Rummagene, which extracts columns of genes from supplementary tables. Genes are given as human symbols even where the study used another organism, and not in the table's order.

Column: 12885_2015_Article_1608.nxml--Gene_name
Caption: search SwissProt database to obtain a list of potential target proteins. Tables 1 and **2**  List of top five proteins identified from HCAb2 specific gel bandHSP90AB1KRT16HSP90AA1KRT6CKRT6A
Genes (5): HSP90AA1 HSP90AB1 KRT16 KRT6A KRT6C
